Gene lists read by software from the paper's tables and supplementary files (Rummagene). Names were converted to human gene symbols, whatever the organism studied; row order is not kept.

Genes (30): DRP2 KCNJ10 BDNF FYN GPM6B GALC AQP1 CDH19 PLP1 ITGB4 EDNRB MAG RBPJ LUM SCN7A CUEDC2 CADM4 ERBB2 RXRG MBP CNTF GAP43 GFAP GDNF CNP B3GAT1 PLLP VGLL3 SLC6A2 ADGRG6
Column: v1.xml-Table_1-Symbol

Paper: PMC13607390
